Paper: PMC3348484
Source: Rummagene, which extracts columns of genes from supplementary tables. Genes are given as human symbols even where the study used another organism, and not in the table's order.

Column: 11883_2012_Article_240.nxml--Gene
Caption: and cytokine profiles, different macrophage subsets are known to employ distinct signaling pathways (Fig. **1**)  The role of transcription factors in macrophage polarization and atherosclerosisClassically activated macrophageSTAT1NF-κB p65IRF1IRF5NFAT5SOCS1aSOCS3Regulatory macrophageSTAT3Alternatively activated macrophageSTAT6NF-κB p50IRF3IRF4PPARγLXRαCebpbKLF2KLF4
Genes (12): IRF1, IRF3, IRF4, IRF5, KLF2, KLF4, NFAT5, SOCS1, SOCS3, STAT1, STAT3, STAT6
